Paper: PMC11990764
Source: Rummagene, which extracts columns of genes from supplementary tables. Genes are given as human symbols even where the study used another organism, and not in the table's order.

Column: pgen.1011651.s002.xlsx-Supplementary_table_2-VEP-SYMBOL
Genes (203): ZNF608, BRINP3, CENPW, SLC71A1, DGKI, JAK2, ECRG4, LRRTM4, TCEA3, ART4, MGAT4C, HK2, SPIRE1, CATSPER2, ICOS, PGLYRP4, ZNF90, FCHO2, CFAP92, SIPA1L1, PTPRU, HECW1, ERBB4, CHD7, ADCY9, GGNBP2, FARP2, RBMS3, SCG3, SACK1B, SH3BP4, PRKN, CLEC17A, CADPS2, SFRP1, THSD4, MATN2, ZCCHC14, IFNAR1, PI4K2B, KMT2D, PERCC1, GLYR1, NUP43, LOC441239, NCOA1, INTS7, TCF4, SMARCA2, STX12, TLE4, POLR2B, LOC124900389, HCN4, DNAL1, NRXN3, LRRC1, CNTNAP2, ZNF611, FAABTP, SGK3, NOAZFP, TMEM145, SIRAL2, CAB39L, BNC2, PHKB, RNF180, GAREM1, MTHFD1L, COL27A1, BRIP1, ORC5, RIMS1, MOCOS, PLXNC1, OTOA, SLC9A9, RAD51AP2, PINX1, ANKS1B, RPS6KC1, ST8SIA4, ATR, HS6ST3, ADAMTSL1, FAM3B, SLC35F3, CLCN1, ARRB1, IL23R, LARS2, MCTP1, EXT1, RBFOX1, PAPSS1, BDKRB2, STAU2, CYP4X1, HNRNPM, USO1, DEFB123, ITPK1, HOMER2, MYH14, MUC5AC, STPG2, OPCML, PKNOX2, GARNL3, PXYLP1, MYO3A, PFAS, UGGT2, SPP2, MOB1A, RSF1, IPCEF1, ADARB2, ZNF528, GADL1, TAFA4, SLC1A2, GRM1, EFHD1, DLG2, INPP5A, ANKS3, ZBTB20, NADSYN1, CPVL, SHROOM2, SGSM3, NDUFC1, DAB2IP, PLEKHH2, VWA3B, CLSTN2, STRIP2, ACBD6, UBE2K, RHOBTB1, ASCC3, SEC14L4, L3MBTL3, CNBD1, PNRC2, MARCHF1, MRTFB, COMMD7, RBM27, DSCAM, SPOCK1, SCGB1D1, NR3C1, ACTR1B, RND1, NKAIN3, PDE3A, ASIC2, USH1C, SLC2A5, UBE2E2, NUP155, AGBL1, CIMIP3, ATE1, NEB, SIPA1L2, DPEP2, LITAF, CIP2A, KCNQ3, LYZL2, VPS13C, OR4B1, PRKG1, EFNB2, COL18A1, DPP6, NPAS2, OPRL1, BIRC6, NCKAP5, DAB1, ANTXR1, COX6B1, DHRS2, NCR2, POF1B, SLC41A3, TOX3, FCN2, BAHD1, EVC2, UBAP1, HFM1, SART1, ABCG4, DCDC2, SYN2, TEX29, PDCD7
